Paper: PMC12085203
Gene lists read by software from the paper's tables and supplementary files (Rummagene). Names were converted to human gene symbols, whatever the organism studied; row order is not kept.

Column: mv-v31-55.nxml-Table_1-Family_No
Genes (10): ATP5PF, F10, F11, F12, F2, F3, F5, F7, F8, F9
